Paper: PMC11659552
Source: Rummagene, which extracts columns of genes from supplementary tables. Genes are given as human symbols even where the study used another organism, and not in the table's order.

Column: 42003_2024_7342_MOESM1_ESM.pdf-28-III_Primers_and_TaqMan_probes_for_qPCR_analysis_of_human_samples
Genes (14): HOXB1 HOXB4 HOXB6 HOXB9 HOXC10 HOXC9 MEOX1 MIXL1 MSGN1 POU5F1 PRTG RPL13A TBX6 TBXT

Column: 42003_2024_7342_MOESM1_ESM.pdf-29-III_Primers_and_TaqMan_probes_for_qPCR_analysis_of_human_samples_continued
Genes (8): HOXA10 HOXA11 HOXB13 HOXC11 HOXD10 HOXD11 HOXD9 SOX2

Column: 42003_2024_7342_MOESM1_ESM.pdf-30-IV_Primers_for_SYBR_qPCR_analysis
Genes (7): HOXA1 HOXA4 HOXA7 PRTG RPL13A TBX6 TBXT

Column: 42003_2024_7342_MOESM1_ESM.pdf-31-IV_Primers_for_SYBR_qPCR_analysis_of_human_samples_continued
Genes (14): HOXA11 HOXB1 HOXB4 HOXB7 HOXB9 HOXC10 HOXC11 HOXC4 HOXC6 HOXC9 HOXD1 HOXD10 HOXD4 HOXD8

Column: 42003_2024_7342_MOESM5_ESM.xlsx-Figure_6h-PRTG
Genes (11): HOXB1 HOXB6 HOXC10 HOXC11 HOXC9 HOXD10 MIXL1 MSGN1 POU5F1 TBX6 TBXT
